Paper: PMC12811393
Gene lists read by software from the paper's tables and supplementary files (Rummagene). Names were converted to human gene symbols, whatever the organism studied; row order is not kept.

Column: 41398_2025_Article_3772.nxml-Table_2-gene
Genes (8): NRP2, IRX4, DGKG, STK32C, ZNF423, KCNS1, ASRGL1, MEGF11

Column: 41398_2025_Article_3772.nxml-Table_3-genes
Genes (12): FRMD4A, RUFY1, EIF4E, DGKG, MBP, NRP2, CYP1A1, C1orf141, MPIG6B, MFSD6L, ANKRD30B, IAH1

Column: 41398_2025_Article_3772.nxml-Table_5-gene
Genes (14): GNG7, KCNJ15, GRIK4, STK32C, ADGRB1, CACNG3, PRDM16, SAA2-SAA4, RUNX1, GLG1, CAMK2G, BAIAP3, ROR2, CRABP1

Column: 41398_2025_Article_3772.nxml-Table_6-genes
Genes (10): MPIG6B, NRIP2, TRIOBP, NDUFA5, CYP1A1, DUSP22, IZUMO2, MX2, C1orf141, KCNJ15

Column: 41398_2025_3772_MOESM1_ESM.xlsx-ST6_-_Interaction_remission_x_t-Unnamed_4
Genes (37): SNRNP70, RNF115, WDR90, JARID2, FAM107B, TANC2, HOXB3, PMM1, NACC1, MMP24, HSPA1L, AGPAT4, ETF1, GPR20, PLGRKT, NEU1, CLNK, NSMCE1, TUBB3, FBRS, FA2H, MTOR, ZC3H3, TANGO6, EIPR1, OTOGL, HTT, RNF103-CHMP3, SALL2, TRAPPC12, FOXD4L5, RFX1, OPCML, LATS1, TMEM178B, TOB2, PLXNA1

Column: 41398_2025_3772_MOESM1_ESM.xlsx-ST7_-_DMRs_response-Unnamed_7
Genes (11): CARS2, CYP1A1, MPIG6B, NUDT1, CBLN2, C1orf141, EIF4E, NRP2, IZUMO2, SOX30, SLITRK5

Column: 41398_2025_3772_MOESM1_ESM.xlsx-ST8_-_DMRs_Remitters-Unnamed_7
Genes (22): MPIG6B, MACROH2A1, SLC44A2, IAH1, STOX2, HDAC4, CYP1A1, FRMD4A, PF4, PGGHG, NRP2, PTPRE, ACCS, DGKG, BMP7, TSPAN10, MFSD6L, MCCC1, MBP, CHCT1, ANKRD30B, PLCB2

Column: 41398_2025_3772_MOESM1_ESM.xlsx-ST14_-_DMRs_Meta_Continuous-Unnamed_1
Genes (9): CYP1A1, MX2, KCTD12, ARHGEF26, WFDC1, C1orf141, KCNJ15, FBXO47, FDFT1

Column: 41398_2025_3772_MOESM1_ESM.xlsx-ST_16_-_DMRs_Meta_binary_res-Unnamed_1
Genes (13): CYP1A1, DUSP22, TRIOBP, C1orf141, SHANK2, IZUMO2, MPIG6B, NDUFA5, KCNJ15, CSDC2, NRIP2, CHRND, THBS1
